Gene lists read by software from the paper's tables and supplementary files (Rummagene). Names were converted to human gene symbols, whatever the organism studied; row order is not kept.

Genes (824): PPP1R14A SLC12A8 GFPT2 ACTN4 TNFRSF1B RASSF7 MUC16 CDKN3 ADAM17 PTGFR BIRC5 COL8A2 MYO5B PBK FZD1 GNG2 SLC6A14 CYP26B1 EPB41L4A KDR NETO2 RHOB PHLDB1 UGCG TM4SF20 MKI67 CACNA1G PSME2 SIK1 CCN2 DIO2 PIGR EFHD1 TACC3 TROAP MYO1C TJP2 VSIG2 TMEM200A LIMS4 HSPB6 TNFAIP2 FERMT2 KRT78 SLCO2A1 PPFIBP2 DEPDC1 PARP14 OPTN LMOD1 DTX3L PPP1R3C SYT15 IFNGR1 CEP55 JPH2 MEX3B STARD13 CTSS SULF1 MSRB3 ABCA9 SIDT2 EVPL MEGF6 SCNN1A CYP7B1 EXTL1 CIP2A FAM20A INPP5K PPME1 HMMR REPS2 RIMS1 F3 KIFC1 BRCA1 SMOC2 GNA15 GALNT1 TPM2 CCBE1 PDLIM5 PICALM RAB25 SEMA7A FAXDC2 CENPN PTTG1 SLC8A1 SIX2 GCLM COL21A1 SFRP1 GREM1 SDC2 TYMS FGF7 SCEL LRRC1 HLX ACP2 NUSAP1 CXCL1 PLAGL1 IFITM10 MYC GLRX SLC2A12 KRT13 RUMY2 IRAG1 KRT80 SLC1A4 MDGA1 FKBP5 INMT ZNF185 PTGES CPNE4 FSTL3 FBLIM1 TNFAIP3 KRT23 NEDD9 CDCA3 MSC ANTXR1 MUC7 FGF1 STEAP4 PROSER2 LIPH F11R NEXN BCL2L13 DUSP1 RGS16 ALDH3A2 TIAM2 UPK3BL1 ANKRD36B DLGAP5 ARHGAP18 GREM2 MUC1 TGFA MUC21 KRT86 SLC6A6 ANXA11 ARL4C CSRP1 DBF4 ID4 MAGI1 CLDN11 RSPO2 ALS2CL ACKR4 GALNT15 CLIC3 CENPF WDR72 BAIAP2L1 NAV3 CDC42BPG CHL1 DHCR24 BIRC3 ARHGEF37 SNAI2 CRYBG1 ATP10A CXCL5 SLC44A2 SAA1 PTK6 KCNK6 TRAF3IP2 MELK PTGER3 SCARF2 CAP2 CRYAB NEGR1 PDZK1IP1 HDAC5 RIPOR3 RHOBTB1 FJX1 WFDC1 VTCN1 MOXD1 LRRFIP2 COL27A1 GALNT3 HACD2 NPAS1 ALDH1A1 SYT12 ARHGAP11A TP53 C5AR1 SMAD6 GPC4 TMPRSS4 SLPI SKA3 NPR3 UNKL AKR1C2 ETV7 ST8SIA1 HSPB7 ROGDI CDC42EP1 PODN SCD TMEM50A GABRP TMEM130 TJP3 MAL2 NCCRP1 PGM1 KCTD20 KIF2C SMOC1 SPCS3 SACK1D NRP1 PDZRN3 LMNB1 SPRR1B ARHGEF17 AOX1 KIF20A CYP1B1 RNF145 AKR1C3 SGO2 PRR11 MYLK IQGAP3 LASP1 DHCR7 SLC44A3 RIMKLB MCAM HAPLN3 C18orf54 ALDH1B1 GADD45B GRHL2 MAP3K8 INAFM2 RIN2 ZSWIM4 CAPN14 SPHK1 SHCBP1 SORBS1 RACGAP1 FOXM1 SYNGR2 CD55 STEAP2 BCAS1 MFAP5 RAB11FIP1 CKB ITGB2 COXFA4L3 ZC3H12A INSIG1 SRPX2 ID1 DUSP4 ELAPOR2 SPRY4 DCLK1 PTGR1 FBLN5 CCL2 BUB1 RAMP1 LAMB1 BUB1B DMPK MSLN GLI3 SLC20A2 PRRG4 PHLDA1 TRIM29 IRAK2 TM4SF1 TUBB6 GAS6 CKAP2L PLA2G4C MTCH1 ADARB1 AQP3 APCDD1L EPSTI1 FHL1 CTSL LYPD2 NOG MPZL2 ARPC5 NALCN ADH1B NFKB2 MX1 GTSE1 FZD7 BAHCC1 SHISA4 CCDC88C PLS3 SLC43A2 CORO2A ENDOD1 FUT8 RUSC2 ANPEP UPK3B PIK3R3 JAM2 KRT24 PCDH1 FZD5 TTC9 SYNPO2 CSF1 LMCD1 DOT1L GDF5 ITIH5 PRELP MFAP3L HSPA8 ARHGAP23 ELOVL2 PGD MPZL3 ADAM12 OVOL1 PLPP3 CEACAM1 ICAM5 NFYB ZFP36L1 IGF2 ELN BMP6 HMGCS1 MSMB CAMKK1 FER1L6 ITGA1 CAMK2N1 NCAPG2 MT2A RFTN1 NME1-NME2 EHF SLC67A1 ACTG2 UBE2H PFKFB3 UPK1B MEF2D SUSD2 AFAP1L1 TSPAN31 S100A8 MAN1A1 EPS8L1 PCLAF MYH9 NFKBIA MCM5 ICAM1 SLC4A8 RAB31 NLRC5 PPARGC1A SLC7A5 GARRE1 TNFSF14 RASSF2 ACTN1 CFTR TACSTD2 OIP5 DTX4 EBF1 ASPH PLXND1 POU2F2 PIK3IP1 SLC40A1 LTBP1 DPP4 GGT6 UBE2C MYH1 LSS ESRP2 PPIF KLF5 MAP2K3 CENPA KRT7 DDR1 JAM3 MUC20 PPP1R13L SGK1 SPRR3 VGLL4 CCNB1 CELSR2 TFRC CXCL3 PPP1R12B SQSTM1 SOX4 IL6 MYADM PAX6 RAPGEF3 CEACAM7 RSPO3 ANKH LIMCH1 SPTBN2 GRHL1 SAA2 MFGE8 CHST3 UBE2E2 YWHAH FADS1 SHROOM3 CCDC71L PDGFRL RTN2 LOXL4 CORIN SLC34A2 HSPA2 OLFML3 PSG4 COL10A1 DAPP1 F2RL2 SPINT1 AGR2 SNED1 PTGIS SDK1 C1GALT1 TMPRSS11D DHRS3 CXCL6 IVL HMGA1 RNF141 FMN2 BCL3 TINAGL1 SLC25A4 CDH1 LBH FUT3 PXDC1 ITGA8 SERPINA1 BACE1 TMC4 CARD6 SMAD9 SCUBE3 TPD52L1 PLEKHA7 STXBP6 TPX2 TNFAIP6 NDRG2 MME ACTA2 OXTR TMEM184A WTIP THSD4 RAI14 PLCD3 GJA1 VAMP8 DUOX2 PRSS27 CCN1 XDH TOP2A PRSS8 RGMB STING1 GPRC5C JUP KIF4A TMC5 GAS2L3 TMEM45B KRT17 MYL9 CHAC1 PALM ANKRD1 CXCL2 SOD2 SPATS2 NXPH3 ERBB3 KRT18 CRYBG2 B3GALT5 FCHSD2 HAS3 SPINT2 CGN KRTAP1-5 FAM180A PDLIM7 KRT8 SERINC2 PDE4B CTTNBP2NL GMNC MYO5C TUBB2A CH25H RGS20 CNN2 AKR1C1 MTSS2 DHRS9 SVIL VSIR TAGLN HSD17B6 PCSK9 KCTD15 WDR1 SLC43A3 MCC AMIGO2 MRAS ACO1 CLDN4 NR1D2 LRP8 RGCC GLS CEACAM5 AKR1B10 C1orf226 CXADR LDLR CD24 EHD1 DKK2 PALM2AKAP2 RFLNA STXBP2 DSG2 SLC9A9 DRAM1 ALDH1A3 CCL13 SYTL5 SPAG5 CSF2RB ARRDC1 GRAMD2B B3GNT5 ACTB POLQ NAMPT ADGRF1 SLC39A14 LRATD1 ZYX WNT4 CCNB2 CALML5 SGMS1 CBR3 TSC22D1 LPAR1 TAP2 PTPRU KIF14 PLAAT4 ENPP2 BDNF ACAN ZNF608 SACK1A OSBPL9 DIXDC1 GRHL3 STK38L KCNK2 ATG9B CDS1 PADI2 NRCAM CNN1 AARD AQP5 MYBL2 ALDH3A1 HGF KIF21A ANLN UAP1L1 ELF3 CDC20 WTAP CNTNAP1 ZFAND5 LCN2 S100P AGPAT1 LMO7 NT5C2 MAGED4B CEP15 C4orf46 TC2N SPNS2 AP1M2 KLHL5 FILIP1L APOL6 SDC1 PRSS22 NFKBIZ B3GNT3 MYL12B SHISAL1 ABI3BP SMAD7 C1RL PRR15L STC1 FXYD3 SORBS2 HSPB1 TSHZ2 COL7A1 OTX1 MXRA8 LDLRAD3 GCNT3 TMT1A ADGRE5 MYL12A TRAF3 SETDB2-PHF11 ABCC6 CXCL17 IGFBP3 BRINP1 APOL3 SOCS3 KCNQ1 CXCL8 ANK3 SPRYD3 MCM7 KRT15 CTPS1 ACTG1 DACT1 H4C12 RASEF BTN3A1 EFEMP1 DDAH1 IL32 MYOM1 C1R CFL2 TTK SLC6A17 C1S SIRPA TP53I11 PLK1 COL14A1 MYH14 SAMD11 REV3L INHBA C1orf116 NOTCH2NLC DSTN BAMBI GPSM2 NUAK1 CMBL CCL7 MYZAP RAVER2 KIF26B ADIRF CLDN7 ST14 ABCA6 TRIM47 RABGAP1 EPN3 CDCA8 TUFT1 SLC60A1 OTULINL C3 ATP6V1C2 PDLIM3 ATP10B S100A10 SORT1 CX3CL1 ASPM TGFBR3 MYH11 SLC39A8 TK1 GPRC5A ARHGAP22 NBEAL2 PRC1 FTH1 LIMS2 ABCC2 NLRP10 HSPA1A TNFAIP1 P4HA1 LTBP3 PCOLCE2 CEACAM6 MACC1 ITGB8 ADAMTSL4 RUSF1 LSP1 HOPX BICDL2 TRIM16 FOS BNIPL LEP AURKA LATS2 RRM2 PSCA GEM INAVA CGNL1 COL11A2 STEAP1 ATOH8 MUC15 VDR CTNNA1 EGLN3 FSCN1 PROM2 TES CDC25B AMD1 ID3 ACTC1 SLFN11 COLEC12 LLGL2 ADAMTS15 SCAMP2 MYH2 KAZALD1 TBX3 MALL NR4A1 FGFR2 GIPR RELB CDC42EP4 COL6A3 ADAMTS7 C1orf198 NECTIN4 TIMP3 CA12 S100A9 FAM3D PTX3 CALD1 GBP1 TRPM4 NEBL CEP250 ALDH4A1 KRT19 PCDH7 TPM1 S1PR3
Column: mmc2.xlsx-Limbus-Differentially_expressed_genes_SARS-CoV-2_infection_MOI_1_0_24h
Caption: a relatively large number of genes that showed decreased expression upon infection (Figures 3C–3E; **Table S1**)  Table S1. Differentially expressed genes after infection with SARS-CoV-2 in limbus, cornea, and sclera, related to Figure 3Differentially expressed genes in postmortem donor cells after infection with SARS-CoV2 at an MOI = 1 for 24h, identified by RNA-seq, divided by cell type: Limbus, cornea and Sclera

Genes (1552): ABL1 LIMCH1 RGS2 ZBED3 HSPH1 DLG5 SNX29 DYNC1I2 PDCD10 PTMA FZD4 FAP APCDD1L NAA15 STEAP4 HSP90AB1 TRPS1 FABP5 NUP37 SESN2 LAMA2 ECT2 CDCA7 HSP90AA1 GCH1 SGTB SET LMO7 STMN1 SH3PXD2B H2AZ1 AURKA OPTN SNRPD1 ARAP1 LDHB SRP19 PIM1 NUP205 DPP4 SPATA18 FOXRED1 NCAPH TBC1D2B SLC35E2B SNRNP40 PPAN-P2RY11 DIAPH1 CBX3 TNFRSF12A ZWINT WDR76 LARGE1 VBP1 RFC5 LIN9 SDF2L1 ZFYVE26 TMTC1 LAMA4 ANKRD13B TPX2 TRA2B LSM4 HMGB3 GPATCH4 RAD21 CETN3 SLC9A9 TGFBR3 TNFAIP2 SSBP1 MAN2B2 PSRC1 ZMIZ1 SORCS2 MCC LPCAT3 UBE2C ABLIM1 ARHGAP28 CLN6 DSG2 TUBB6 CEP55 APOD BAMBI DEK COL7A1 PSMD14 PDE10A VRK1 DUSP5 EPHB6 HMGN2 SRSF3 VEGFB CCT4 MAD2L1 CKAP2L OIP5 DDX18 NUP107 TNS3 SETBP1 PTGFRN MACROD2 HSP90B1 ITGA3 NUF2 TSC22D1 NRAS STXBP6 ARF6 GINS4 CPA4 PTCH1 IFNGR1 FASN PAPSS2 SH2D4A STIL LDLR FANCI COL3A1 ERMAP ACTR3 ZNF367 FANCG MSC CYLD KRT7 RASA4 C12orf75 ITPRIP POLA2 NUP50 EPHB4 DCK HTATSF1 KIF20B NEK10 PDZRN3 PPM1L XRCC5 TEF PDCL3 NID2 SMG6 PNRC2 IL16 POP1 CWF19L1 AHCYL2 TBCA RACGAP1 TM4SF1 CMKLR1 INCENP STON2 CHAF1B FADS1 ARPC5L MDM2 SGSH HJURP TGDS AKR1B15 CNOT7 PGM2 DUSP1 KIAA0930 RPS6KA6 EIF4E CPED1 GALNT10 NUDT21 ZNF358 SNED1 DCAF13 BLM MXI1 AKR1C1 CCNB2 PLXND1 MTHFD1 DHCR7 CRTC3 LAMB1 PFDN2 SRSF10 UBE2V2 MAML3 RABGGTB GDF7 TSN ACSL3 BTN3A1 LYST GAS6 FBXO5 IWS1 TPCN1 CYP51A1 FAM107B BBS1 OPRL1 G0S2 SUSD6 CENPE SUPT16H MCM7 ITGB4 CGNL1 AGRN ETF1 ENOPH1 SPTY2D1 ABCC1 HPRT1 ROR2 HSD11B1 HNRNPF SEMA3C CCNB1 IRX1 GMDS MAT2A FCGBP HBP1 FAM20A MAK16 NOP56 NFE2L1 PEG10 PLEKHB2 TGM2 RFTN2 CTSK SHCBP1 SPC25 TG CSRP1 PTGFR CMAS ZCCHC24 DENND2A DCPH1 ZHX2 NASP DNAJB6 KIF20A ULK1 PPIL1 CPM LARP4 DNAJC7 COL11A1 PSMA4 CYP7B1 SESN3 DTL PAPPA2 SFRP1 S1PR3 PAQR4 RORB GMNC ERCC6L MIDEAS SVIP PGK1 RIOK1 SPDL1 ANLN CCT3 HECA SPOCK1 TRIM47 CRTC1 WASHC2A PSIP1 DIO2 PLBD2 TRPA1 CENPF TBC1D5 ITGAV PRC1 HSD17B7 CERS5 TRIB2 ANXA1 LINS1 TPM3 LYAR TIPIN MAST4 SRPX ABHD4 EGFL6 CTSD PBXIP1 SCPEP1 POSTN GRAMD1A USP53 PCSK9 IRS2 HNRNPH3 SLC1A3 CCDC43 HSPD1 CTDSP2 SGO2 PTP4A1 CHI3L2 GPR161 CDH4 KIF18B ID3 SPA17 KCTD12 SOX12 HNRNPR DNAJA2 CFAP298 NPR3 ACKR3 KNTC1 PPARGC1A ICAM1 SSX2IP PARP1 AKIRIN1 MYL12A PSMC3IP PBK TNC ZFYVE1 TUBB3 TP53 POLE2 GTF2F2 ASPN WDTC1 LSM6 ERN1 HNRNPK UBE2S APOL6 PPAT HLA-B MYCBP CENPU CDKN2C DYNC2I2 TYMS MET LLPH EMC2 SNAI1 SLIT3 IRAK3 SYBU GMFB FIBIN RDX IGFBP3 SERPINB6 SMS WWC1 DTYMK RRP15 TRIM56 ZWILCH PRG4 KCTD20 ATP8A1 SPRYD7 PNP MEGF9 CSTF3 SLC7A8 TMEM50A KIFC1 PPP2CA MAN2B1 LTBP2 FOXN3 TNFRSF21 NFKB2 ANK1 REL EDNRB TPRKB SRSF2 RP9 ZER1 SIK1 DNAJB11 FAXDC2 CMTM6 FAIM2 NBPF1 HNRNPA3 RNF145 SNRPA1 VAMP1 CHEK1 CA2 RUMY2 GSTCD JAG1 ULBP2 FREM1 ENOX1 SLC2A6 MOB4 KIF15 ERG STC2 TTK SNRPG SMC4 MCM3 DYNC1LI1 BCL9L EEIG1 SYNPO GLRX DYNC2H1 HMGN5 CDKN3 FBN1 FBXO32 CXCL12 TTYH3 ABCA9 PLAU SLC38A7 CXCL8 MXD1 SSBP2 NDUFB6 HIF1A ANXA5 ILF3 SLC46A3 KIAA1549 KLF6 OSBP2 MRPS23 LIG1 TNIP1 KHDRBS1 FKBP3 GPD2 TAPBP GAL3ST4 SOD2 IQSEC1 PSG4 IFT140 MAN2A1 GALE AKNA LRP10 AGAP1 COL24A1 NUDCD1 FANCA RFC4 ANP32A SNX33 CHST6 CLIP3 SNAPC1 PDE4B SAPCD2 BAG2 COL6A3 RIGI ABCE1 NECTIN3 HIVEP2 ELN BAHCC1 MFAP4 C14orf132 LRRC8C ADGRG6 CEBPZ PARP10 PHLDA1 DGLUCY TCP1 PIK3R1 SDK1 PXK CCNG2 MAGOHB NSF CDC7 POLQ SMN1 IL7R GNPNAT1 POGLUT3 BACE2 CSGALNACT2 CIP2A PBDC1 SAMD11 RAB43 UAP1 SAMD9L COL6A2 ECM1 STAMBPL1 DNAJC2 RHOU PDGFA PITPNC1 NDRG1 SELENOP NTMT1 LRIG1 APBB2 YEATS4 SOCS2 PSMD1 HELLS RNF5 TOP1 EML4 SOBP TRIM8 PSMC6 TNS1 CCND1 BNC2 OGT WASF3 EME1 CDKN2B FOXO3 SLC4A4 SLC39A14 MAN1A1 EPGN DDIAS SVIL C1S GAS1 CIZ1 SLC6A9 MAP3K20 TUBA1C ANPEP ALYREF PCNX2 ADH1B HAUS2 CFLAR ATP2A2 GLO1 TRANK1 SNRPB2 C18orf54 SLC25A23 TMEM107 UHRF1 MYB NUS1 ATOSA TNFRSF10B NOG SPCS3 GINS1 EYA1 ZNF362 ITGB8 BCL2L11 C1RL LSAMP SERPINF1 FLI1 GRN TAB3 CXCL6 DEPDC1 RGMA TP53INP1 NOLC1 TFPI2 RPS6KA2 ZNF219 KIF4A PLXNA4 CUBN SLC43A2 NUDT15 GFRA1 PCDHGA12 MCM5 PNRC1 NFKBIZ EXO1 RGS4 FADS2 ADAM17 SLC4A1AP ABRACL WIPF1 METAP2 HYPK KIF2C CTNNAL1 EGR1 PSMC2 KLHL21 GBP2 KIF18A ASS1 PRIM1 GJD3 MRPL3 SAA2 CYBRD1 NUMA1 VMO1 PCDHGC3 ID1 PARPBP NANOS1 UCN2 THOC3 LHFPL6 PAQR3 CCN2 AHNAK2 NDUFC2-KCTD14 FOXM1 ARRDC4 TP53INP2 NOL11 EVA1C RANBP1 BCCIP TMX1 NDNF CENPI CORO1C MMP2 TUBG1 LRIG3 KLF13 CACNA1G UTP3 ZEB1 MXD3 CCDC92 DARS2 AK6 GNG11 SULT1E1 MGAT4B ARHGAP12 RUMY3 DEPDC1B ADSS2 KPNA3 GNAI3 WWTR1 KIF23 TMEM132B WBP1L CTTNBP2NL BDKRB2 BBC3 FABP3 KANSL1L SEC23B CHMP1B RBL1 WFDC1 TCP11L2 FAM110B DDX21 SLC16A2 SSRP1 NR1D1 MSMO1 SLC7A2 SV2A GATA2 CDC6 IGF2BP2 RPL22L1 STRAP MRPL1 FKBP4 OLFML2A NCAPG GINS2 ERI1 ORC1 SAMD4B KLHL5 RECQL4 SACK1D CDC25A EPB41L3 MTHFR TRIM59 GTF2IRD2 ABI3BP ARHGEF10L NIPA1 CBLN3 PLEKHM1 RARS1 ICOSLG HEG1 GLI3 PHC2 GSTM2 ARL6IP1 PARP14 SLC13A3 XTBD1 PDGFRB NLN NSUN2 EZR CSE1L EXOSC7 PLOD2 BGN TRAF3 PLSCR1 PDE4D RAD51 NRP2 UBASH3B SC5D PALS1 ENDOD1 GLIS2 CALM1 RFC2 LDHA PCBP3 ITGA10 PDLIM5 CKAP2 MTFR2 CREBRF TMPO PTGDS PLK4 BORA CDCA2 NEIL3 MAMDC2 CMBL RYBP HPSE FEN1 BCL3 ALDH1A1 BRCA2 COLEC10 NCOA1 MST1 FUBP1 SEZ6L2 HSPE1 LRP1 CDC45 GPR180 WDR62 MVD CRISPLD2 PCNA PLA2G4C DKK1 EBF1 GPRC5A LYNX1 XRCC2 NCAPG2 ARHGAP20 ATP1B1 KCNMA1 UBE2N NDST1 GMNN COPS5 SRP9 MAPRE1 DIAPH3 UNC5B AOX1 DNAJC9 PRPF40A TMEM119 EFNB3 PXDN ACTC1 POLB MRPL42 CENPN NR2F1 PTTG1 DENND10 SLC39A8 CNTNAP1 PLAT MCAM SQLE KIF14 IGF2R TRABD2A IDH3A PRKN RBMX AK5 IVNS1ABP CCNG1 BZW1 HAT1 TACC3 CCN1 COL1A1 ANGPTL7 NET1 CRIM1 NFKBIA CHI3L1 PLK1 NDFIP2 CCT8 LOXL1 ZNG1E OPLAH CENPK BHMT2 NIBAN1 CKAP5 GRPEL1 ELOC PTX3 TEX30 TMA16 AFF3 CST3 MYPN HPD SLC16A4 GPC1 TLR3 ORC6 INSIG1 SREBF1 DDX10 TK1 ZMAT3 EIF1AX PSMA3 PFKP IRF1 ATAD2 POLA1 MAP3K8 ESPL1 HSPA14 UBE2H HMGB2 DCUN1D5 DPYSL3 PTPRG RWDD4 GLRX3 TP53I11 MCM6 POLR2D FN1 MMP14 CYCS HMGCS1 YWHAH PARP2 CCT6A TRIL BICC1 APOBEC3B NPAS2 ANK2 PTPRU ACO1 HPS1 TRIP13 MFGE8 FUS MCM10 AURKB EVC NSD2 SPHK1 IL17RC HMGCR IL6 LIMA1 PNMA2 RASD1 FBLN1 TMEM268 NUP58 MEGF8 DIRAS3 MN1 TSPAN9 SH3D19 MTHFD1L TMEM170B RAD54L PLCD3 HMGB1 COL16A1 RIPOR3 LBH IRF2BPL CCNE2 NIPA2 FAM20C NAP1L4 BCAR3 RNF150 RASSF4 ADM2 COL5A3 MKI67 NIFK SLC2A12 BTG2 SPTA1 CTSA PDGFRA SPAG5 VWCE ARSJ MIS18BP1 GAA ZC3H12A MCM2 TCF7L1 EPHA2 ESCO2 ADGRA2 MRO TOM1 LUM SCD CYP27A1 TXNDC9 COL1A2 RAI14 TOX PA2G4 ARHGAP32 KIF11 SFPQ TMEM132D ANP32E TSLIG3B CNOT12 UST EIF2B3 CXCL5 CA12 SEC23A VASN USP49 CTIF SKA2 MIS18A SKA3 SREBF2 KLHL24 GDF15 HSPA4 ACTL6A AMIGO2 CBFB APOO SUCLG2 NRCAM PLA2R1 U2AF1 GNL3 IPO7 PICALM XRCC3 SYNE3 GAS7 PCSK5 REV3L CXCL1 ARPC5 PCDH7 CHORDC1 UCHL5 RAD51AP1 LTV1 IDUA ANKH GRP NCEH1 HNRNPA2B1 SCN2A IQGAP3 CALM2 CIT ELAPOR1 TRAM1 SGO1 PAICS CKS2 SOD3 UBE2T GSPT1 FAM216A BICRAL APCDD1 TMT1A PIGK ADAMTS1 STARD4 ZBTB16 CLCN7 MGP PKP4 MAFB TBC1D20 PIMREG ANGPT1 COL5A2 OTUD1 GNL2 EPHA4 SNRPD3 SPIN3 CLCN6 ASPM BUB1 PTS MAP1A CDK7 SUV39H1 PSMD12 PAM16 CCNF BRCA1 PGPEP1 PPIH COQ3 WBP2 LPIN1 SH3TC1 GAS2L3 DNAJA1 DDX39A C1GALT1C1 EZH2 EML1 ATXN10 OLFML2B P3H2 TUBA1B HLX GALNT1 CCL8 NLGN4Y NCAM1 GPR176 CCNA2 R3HDM2 LRRC15 CLN8 CUL2 ARHGEF19 CDC25B LSM5 PTK7 GAR1 SNX21 NDC80 S100A10 MAFG CORO2B POU2F2 KIRREL1 SLC20A1 UGP2 PSMD6 TNFAIP6 DKC1 A2M TUBB2A PCLAF PCMT1 FAM133B CACYBP MMP19 POLE3 NTNG1 TIMELESS SLC6A6 SCLT1 PML NEDD9 GPT2 TMEM106A SLF1 RELB FTSJ3 BRINP1 CCNC SYNCRIP DHX15 HNRNPU NOP58 MICOS10 PLTP CHEK2 HTR2A P2RX7 BUB1B SKIC8 CDT1 ACTR2 HASPIN SPRED2 TBC1D17 BDNF FLCN TUBB4B DUT FARSB BUB3 PDPN NFIC YPEL3 TFDP2 PFAS SNX5 PRIM2 SULF2 SEC11C MEGF10 COPS2 MKNK2 SQSTM1 OGN KIAA0513 NFIL3 DNMT1 ECM2 ARHGEF2 WNK4 PLK2 SMIM43 LSP1 PDGFRL CBX7 ARHGAP18 BAHD1 MYBL1 ITGA11 SOCS5 STC1 DAB2 GPNMB KPNB1 PAK1IP1 PACS2 SRGN PVR BRIP1 RPA3 ID4 GLIS3 CDC25C CALR NRGN MCM8 ITGA6 CLDN1 VTN RNPEPL1 SMC2 SGK1 KDR SLFN5 SLC22A3 RAN CENPM PPL TSC22D3 HAUS8 PIDD1 EPSTI1 BIRC5 HEXD CEMIP ITGB3 CEP128 DDAH1 CPSF3 NEK7 EIF3J HMCN1 PMEPA1 DRAM1 MRC2 CREG1 PPT1 CXCL2 GREM2 MCM4 POPDC1 DBF4 KIAA1671 CDC42EP3 CDCA3 LSS RNGTT GGCT RRM2 CFB TJP2 MELK ODC1 FOXP1 PRR11 H2AX ARHGAP19 DDR2 CEP15 LY6K NUP88 HERC4 HECW2 FANCD2 AUNIP TSHZ2 APIP KNSTRN DDIT3 SPRY4 CSTF2 CHSY1 NID1 LGALS3BP TCF19 HMMR COQ8A TMEM132A CUL4B KLF11 TBC1D16 HNRNPAB SLC25A32 C1R PTPRK MRPL13 XRCC6 DSN1 EBNA1BP2 MTCL3 MANF RB1 C3 SHC4 IRAK2 ZBTB47 CLDN11 PIK3IP1 EIF2S1 SLC25A25 COPG2 RNF44 CENPW CLSTN3 CSF1 ACAN INSR BRIX1 ZNF423 KLF4 RFWD3 SERBP1 KRR1 ACVR2B NFATC4 HSPA5 LRRC40 PRR5L LXN NAMPT LACTB2 G2E3 E2F8 PCOLCE DPYSL2 EFNB2 CXCL3 NOTCH2NLA FJX1 SLIRP RCAN1 DHX9 CKS1B SLC41A2 ST8SIA1 NUP93 IRF7 ITPKC RPA1 VDR XYLT1 FAM168A CCND2 E2F1 NDC1 NCAPD3 FADS3 TMSB4X CCDC71L SMAD9 A4GALT CCT5 IL11 ZFP36L1 UBA7 SLC11A2 FAM43A C1orf198 CTPS1 SSB LMNB2 FTH1 DAW1 MYBL2 ALDH3A2 TOP2A PTGES3 KIF22 SLC35G2 DHFR KNL1 GDF5 MRPS30 CD109 ABR NR4A2 PANX2 CH25H CMKLR2 COPB2 MTMR3 GPN3 DRG1 UAP1L1 HSPA8 ZNF483 LRRC59 CDC20 PKMYT1 CDCA8 PUM3 IGDCC4 SACM1L NFYB JPT1 TNFAIP3 KIFBP SLC23A2 PRPF38A RSPO1 LSM3 TNFSF14 PRRX2 CEP78 NUCKS1 ATOH8 ASF1B EDA2R CCDC18 GMPS CACNB4 GTPBP4 GFM1 SUMO1 POC1A ANKRD33B CCDC59 FGFR2 CHAF1A SCG2 NATD1 AKR1B10 CENPA DLAT GXYLT2 SHISA3 BCAS3 ENAH MMS22L TFAP2A HDAC2 MTMR6 LAMC1 HNRNPM TROAP ZBTB44 SLC25A12 AMOT LMNB1 TNFRSF11B CDK1 DLGAP5 ECE1 CDK2 TPP1 ARHGAP11A DNMT3B JMY NUCLEOLIN ARRB1 WDHD1 ITGA5 TSLIG3A SKA1 EFEMP1 MZT1 GTSE1 CD82 MARCKS ACACB LACC1 CDCA5 SRSF1 ZC3H15 HNRNPA1 GPSM2 MYO1D TTC8 ABCA6 CENPO CALCOCO1 TUBB FBXW8 ADD3 CMSS1 MTERF3 KPNA2 WIPI1 CNN3 ZNF521 PDE4DIP GPRC5B YWHAZ NFIX RNASEH2A SMC1A SRSF7 JUND COQ2 TBL1XR1 STEAP2 NTNG2 CLU CSGALNACT1 CREB3L1 MTAP NCAPD2 SPC24 COL14A1 RUNX1T1 REPS2 HMGN1 MSH2 WTAP TRIM22 SAP30 MRPL18 PDXK GINS3 MXRA8 USP1 TNFAIP8 RPF2 CYP1B1 PSMA2 GPR146 TRMT6 YPEL2 AEBP1 SRSF9 GBE1 EIF3C ACSL1 LHFPL2 TONSL NME1 ZC3H12C CDC27 ERCC6 EMP1 SORD SATB1 MGARP CCT2 COL6A1 C1QTNF1 RRM1 TRAM2 NEK2 EXOSC9 MYOC CBFA2T2 CENPH ITGA8 NUMBL UTP18 NUSAP1 PNPT1 FERMT2 TIMP2 FAM111B BTG1 RFC3 HIC1 DNM1 TIMM17A RPAP3 MAGOH CLSPN HNRNPL
Column: mmc2.xlsx-Cornea-Differentially_expressed_genes_SARS-CoV-2_infection_MOI_1_0_24h

Paper: PMC8126605
